Gene lists read by software from the paper's tables and supplementary files (Rummagene). Names were converted to human gene symbols, whatever the organism studied; row order is not kept.

Genes (20): CDH1, CLDN10, CLDN12, CUBN, GATM, GLYAT, GPX3, HNF4A, HNF4G, LRP2, MIOX, PDZK1IP1, SLC13A1, SLC16A9, SLC17A3, SLC27A2, SLC3A1, SLC5A10, SLC5A12, SLC6A13
Column: 41467_2023_37211_MOESM6_ESM.xlsx-3_Epithelial_markers-genesymbol_deg
Caption: intrapatient tumor-cell clusters. Furthermore, high EMT scores were associated with advanced tumor stages (Fig. **4**)  Supplementary Data 4

Genes (553): ALX3, ARGFX, ARNT2, ASCL1, ATF2, ATF3, ATF4, ATF6, ATF7, ATOH7, BACH1, BACH2, BARHL1, BARHL2, BARX1, BARX2, BATF, BATF3, BCL6, BCL6B, BHLHE22, BHLHE23, BHLHE40, BHLHE41, BSX, CDX1, CDX2, CDX4, CEBPA, CEBPB, CEBPD, CEBPE, CEBPG, CENPB, CLOCK, CREB1, CREB3, CREB3L1, CREB3L4, CREM, CTCF, CTCFL, CUX1, CUX2, DBP, DLX5, DLX6, DMRT3, DMRTA2, DMRTC2, DPRX, DRGX, DUX4, DUXA, E2F1, E2F2, E2F3, E2F4, E2F6, E2F7, E2F8, EBF1, EBF3, EGR1, EGR2, EGR3, EGR4, EHF, ELF1, ELF2, ELF3, ELF4, ELF5, ELK1, ELK3, ELK4, EMX1, EMX2, EN1, EN2, EOMES, ERF, ERG, ESR1, ESR2, ESRRA, ESRRB, ESX1, ETS1, ETS2, ETV1, ETV2, ETV3, ETV4, ETV5, ETV6, EVX1, EVX2, FERD3L, FEV, FIGLA, FLI1, FOS, FOSL1, FOSL2, FOXA1, FOXA2, FOXA3, FOXB1, FOXC1, FOXC2, FOXD1, FOXD2, FOXE1, FOXF2, FOXG1, FOXH1, FOXI1, FOXK1, FOXK2, FOXL1, FOXN3, FOXO3, FOXO4, FOXO6, FOXP1, FOXP2, FOXP3, GABPA, GATA1, GATA2, GATA3, GATA4, GATA5, GATA6, GBX1, GBX2, GCM1, GCM2, GFI1, GLI2, GLI3, GLIS1, GLIS2, GLIS3, GMEB2, GRHL1, GRHL2, GSC, GSC2, GSX1, GSX2, HAND2, HES1, HES2, HES5, HES6, HES7, HESX1, HEY1, HEY2, HIC2, HIF1A, HINFP, HLF, HMBOX1, HNF1A, HNF1B, HNF4A, HNF4G, HOXA1, HOXA10, HOXA13, HOXA2, HOXA4, HOXA5, HOXA6, HOXA7, HOXA9, HOXB13, HOXB2, HOXB3, HOXB4, HOXB5, HOXB6, HOXB7, HOXB8, HOXB9, HOXC10, HOXC11, HOXC12, HOXC13, HOXC4, HOXC8, HOXC9, HOXD10, HOXD11, HOXD12, HOXD13, HOXD3, HOXD4, HOXD8, HOXD9, HSF1, HSF2, HSF4, IKZF1, INSM1, IRF1, IRF2, IRF3, IRF4, IRF5, IRF6, IRF7, IRF8, IRF9, ISL2, ISX, JDP2, JUN, JUNB, JUND, KLF10, KLF11, KLF13, KLF14, KLF15, KLF16, KLF17, KLF2, KLF3, KLF4, KLF5, KLF6, KLF9, LBX1, LBX2, LEF1, LHX1, LHX2, LHX5, LHX6, LHX9, LMX1A, LMX1B, MAF, MAFA, MAFF, MAFG, MAFK, MAX, MAZ, MEF2A, MEF2B, MEF2C, MEF2D, MEIS1, MEIS2, MEIS3, MEOX1, MEOX2, MGA, MITF, MIXL1, MLX, MLXIPL, MNT, MNX1, MSANTD3, MSC, MSGN1, MSX1, MSX2, MTF1, MXI1, MYB, MYBL1, MYBL2, MYC, MYCN, MYF5, MYF6, MYOD1, MYOG, MZF1, NEUROD1, NEUROD2, NEUROG1, NEUROG2, NFATC2, NFATC3, NFATC4, NFE2, NFE2L1, NFIA, NFIB, NFIC, NFIL3, NFIX, NFKB1, NFKB2, NFYA, NFYB, NFYC, NHLH1, NHLH2, NKX2-2, NKX2-3, NKX2-5, NKX2-8, NKX6-1, NKX6-2, NKX6-3, NOTO, NR1D1, NR1D2, NR1H4, NR1I2, NR1I3, NR2C1, NR2C2, NR2F1, NR2F2, NR3C1, NR3C2, NR4A1, NR4A2, NR5A1, NR6A1, NRF1, NRL, OLIG1, OLIG2, OLIG3, ONECUT1, ONECUT2, ONECUT3, OSR1, OSR2, OTX1, OTX2, OVOL1, OVOL2, PAX1, PAX3, PAX4, PAX5, PAX6, PAX7, PAX9, PBX1, PBX2, PBX3, PDX1, PHOX2A, PHOX2B, PITX1, PITX2, PITX3, PKNOX1, PKNOX2, PLAG1, PLAGL2, POU1F1, POU2F1, POU2F2, POU2F3, POU3F1, POU3F2, POU3F3, POU3F4, POU4F1, POU4F2, POU4F3, POU5F1, POU5F1B, POU6F1, POU6F2, PPARD, PPARG, PRDM1, PRDM4, PROP1, PROX1, PRRX1, PRRX2, RARA, RAX, RAX2, RBPJ, REL, RELA, RELB, REST, RFX1, RFX2, RFX3, RFX4, RFX5, RFX7, RHOXF1, RORA, RORB, RORC, RREB1, RUNX2, RUNX3, RXRB, RXRG, SCRT1, SCRT2, SHOX, SIX1, SIX2, SMAD3, SMAD5, SNAI1, SNAI2, SNAI3, SOHLH2, SOX10, SOX12, SOX13, SOX14, SOX15, SOX18, SOX2, SOX21, SOX4, SOX8, SOX9, SP1, SP2, SP3, SP4, SP8, SP9, SPDEF, SPI1, SPIB, SPIC, SREBF1, SREBF2, SRF, SRY, STAT1, STAT3, TBR1, TBX1, TBX15, TBX18, TBX19, TBX2, TBX20, TBX21, TBX3, TBX4, TBX5, TBX6, TBXT, TCF3, TCF4, TCF7, TCF7L1, TCF7L2, TCFL5, TEAD1, TEAD2, TEAD3, TEAD4, TEF, TFAP2A, TFAP2B, TFAP2C, TFAP2E, TFAP4, TFCP2, TFDP1, TFE3, TFEB, TFEC, TGIF1, TGIF2, TGIF2LX, TGIF2LY, THAP1, THAP11, THRB, TLX2, TP53, TP63, TP73, TWIST1, UNCX, USF1, USF2, VAX1, VAX2, VDR, VENTX, VEZF1, VSX1, VSX2, XBP1, YY1, YY2, ZBED1, ZBTB12, ZBTB14, ZBTB18, ZBTB26, ZBTB32, ZBTB33, ZBTB6, ZBTB7A, ZBTB7B, ZBTB7C, ZEB1, ZFP42, ZFP57, ZIC1, ZIC3, ZIC4, ZIC5, ZKSCAN1, ZKSCAN5, ZNF135, ZNF136, ZNF140, ZNF143, ZNF148, ZNF16, ZNF24, ZNF263, ZNF274, ZNF282, ZNF317, ZNF341, ZNF354C, ZNF382, ZNF384, ZNF410, ZNF449, ZNF460, ZNF528, ZNF652, ZNF682, ZNF684, ZNF740, ZNF75D, ZSCAN29, ZSCAN4
Column: 41467_2023_37211_MOESM6_ESM.xlsx-8_DAM_Epi-HvsEMT_tumorclusters-TF_Name; 41467_2023_37211_MOESM9_ESM.xlsx-F3a-TF_Name; 41467_2023_37211_MOESM5_ESM.xlsx-4_Tumor_vs_PT_DAMs-TF_Name
Caption: intrapatient tumor-cell clusters. Furthermore, high EMT scores were associated with advanced tumor stages (Fig. **4**)  Supplementary Data 4

Genes (218): AAAS, ABCB8, ABCB9, ABR, ACTB, AKAP17A, ANGPTL4, ARAP3, ARHGEF16, ARHGEF2, ASNS, ASPSCR1, ASXL1, ATF3, ATN1, AXL, BAIAP2L1, BAZ1B, BAZ2A, BHLHE41, BICD1, BLTP3B, BMP1, C1S, CCNT1, CCT3, CD151, CEBPB, CEP250, CEP290, CNOT12, COQ8B, CRK, CSAD, CTDSP2, CXCL2, DCTN2, DDX11, DDX27, DDX3X, DDX51, DDX54, DHFR, DLG5, DNAJC5, DNM1L, DOCK4, DUSP6, EGR1, ENAH, ENGASE, ENO1, ENO2, ENTPD6, ERGIC3, ETV1, FASTK, FASTKD4, FNDC3B, FRMD5, FTH1, GABBR1, GAPDH, GDF15, GEMIN8, GFPT2, GPCPD1, GPRC5A, GTPBP6, HDAC7, HM13, HNRNPA2B1, HNRNPL, HSP90B1, IER3, ILKAP, IMPDH1, INPP5K, INTS1, ITGA2, ITPR2, JAG1, JAK3, JUN, KDM6A, KLHDC10, KRABD3, KRT8, LHFPL2, LOX, LPIN3, LRP1, LTA4H, LTBP4, LTBR, LUC7L2, MAFK, MAP3K12, MBD6, MCM7, MDM2, MICALL2, MIDN, MLXIP, MT2A, MXRA7, MYL6, MYO1C, NAB2, NAMPT, NCOR2, NELFCD, NNMT, NOP56, NR4A1, NSFL1C, OSBPL3, OSER1, PAN2, PBX4, PDE10A, PDIA4, PHF20, PHLDA1, PHLDA3, PHLDB1, PLCG1, PLEC, PLEKHG4, PLIN3, PLK2, PMS2, POLD2, PON2, PPP1R14C, PPP2R3B, PRPF6, PSMG3, PTGES3, PTHLH, PTPRU, PYGB, RAN, RAP1B, RAPGEF3, RARRES2, RASSF4, RBM39, RDH13, RELA, RHOC, ROBO3, RPLP0, RRBP1, RSRC2, RUSC1, S100A10, SCARB1, SCNN1A, SERPINE1, SLC15A4, SLC25A3, SLC2A1, SLC2A3, SLC2A4RG, SLC38A2, SLCO4A1, SNX8, SOCS3, SPAG4, SPATS2, SRGAP1, SRRT, SRSF6, SRSF9, STAT2, STAT6, STK17A, STX2, SUN1, SYAP1, TARBP2, TCF25, TENT4A, TGFBI, TGM2, TMEM120A, TNRC18, TPCN1, TPI1, TPST1, TRAFD1, TRIB1, TRIB3, TRIM28, TRIP6, TUBA1A, TULP3, TXLNG, UBA1, UBC, UBE2Q1, UCKL1, ULK1, UPP1, UQCC1, USP42, VEGFA, VIM, WDR91, XPOT, YBX3, ZBTB38, ZFC3H1, ZNF26, ZNF331, ZNF337, ZYX
Column: 41467_2023_37211_MOESM6_ESM.xlsx-9_Mes_up_DEG_DAP_DAM-Gene
Caption: intrapatient tumor-cell clusters. Furthermore, high EMT scores were associated with advanced tumor stages (Fig. **4**)  Supplementary Data 4

Genes (193): ATF2, ATF3, ATF4, ATF6, ATF7, ATOH7, BACH1, BACH2, BATF, BATF3, BHLHE22, BHLHE23, CDX1, CDX2, CDX4, CEBPA, CEBPB, CEBPD, CEBPE, CEBPG, CENPB, CREB1, CREB3, CREB3L1, CREB3L4, CREM, DMRT3, DMRTA2, DMRTC2, E2F3, E2F6, E2F7, EGR1, EGR2, EGR3, EGR4, ESR1, FOS, FOSL1, FOSL2, FOXH1, GATA2, GATA3, GATA4, GATA5, GATA6, GCM2, GFI1, GLI2, GLI3, GLIS2, GLIS3, GMEB2, HAND2, HLF, HOXA10, HOXA13, HOXA5, HOXA7, HOXB13, HOXB8, HOXB9, HOXC10, HOXC11, HOXC12, HOXC13, HOXC9, HOXD10, HOXD11, HOXD12, HOXD13, HOXD8, HOXD9, INSM1, JDP2, JUN, JUNB, JUND, KLF10, KLF11, KLF13, KLF14, KLF15, KLF16, KLF17, KLF2, KLF3, KLF4, KLF5, KLF6, KLF9, MAF, MAFA, MAFF, MAFG, MAFK, MAZ, MEF2A, MEF2B, MEF2C, MEF2D, MGA, MZF1, NEUROD2, NEUROG2, NFATC3, NFATC4, NFE2, NFE2L1, NFIL3, NKX2-2, NR1D1, NR1D2, NR1H4, NR2C1, NRL, OLIG1, OLIG2, OLIG3, OVOL1, OVOL2, PBX2, PBX3, PKNOX1, PLAG1, PLAGL2, POU2F2, POU2F3, PROX1, RARA, REL, RELA, RFX1, RFX2, RFX3, RFX4, RFX5, RFX7, RREB1, RUNX2, RUNX3, SMAD3, SMAD5, SOX13, SOX14, SOX18, SOX2, SOX8, SOX9, SP1, SP2, SP3, SP4, SP8, SP9, SREBF1, SREBF2, SRF, TBX15, TEAD1, TEAD2, TEAD3, TEAD4, TP53, TP63, TP73, TWIST1, VEZF1, XBP1, ZBTB18, ZBTB32, ZBTB7B, ZBTB7C, ZIC5, ZKSCAN5, ZNF135, ZNF140, ZNF143, ZNF148, ZNF16, ZNF24, ZNF263, ZNF282, ZNF354C, ZNF382, ZNF384, ZNF410, ZNF460, ZNF682, ZNF684, ZNF740, ZNF75D, ZSCAN4
Column: 41467_2023_37211_MOESM6_ESM.xlsx-9_Mes_up_DEG_DAP_DAM-motif_name
Caption: intrapatient tumor-cell clusters. Furthermore, high EMT scores were associated with advanced tumor stages (Fig. **4**)  Supplementary Data 4

Genes (388): ABI3BP, ABL1, ACACB, ACIN1, ACO1, ACSL1, ACTR10, ACVR2A, ACYP1, ADCY5, ADCY9, ALDH1L1, ALDH3A2, ALDH6A1, ALDH7A1, ANKRD37, ANKS6, AP1S3, AP3M2, APTX, ARHGAP24, ARHGAP26, ARHGAP32, ARHGEF28, ARHGEF37, ASAH1, ATG2B, ATP6V1B2, AUTS2, BCL2, C10orf67, C9orf72, C9orf85, CAMSAP1, CARMIL1, CARNMT1, CASP6, CBR4, CC2D2A, CCDC171, CCL28, CCND3, CCNG1, CCNG2, CD74, CD81, CDADC1, CDC14B, CDHR2, CDK5RAP2, CDKL1, CDKL2, CDS1, CENPC, CEP152, CES2, CFAP97, CFLAR, CGGBP1, CHD8, CIT, CLCN3, CLDND1, CLSTN1, CLTA, CNDP2, CNKSR3, CNTLN, COL23A1, COL4A4, CRY2, CXCL14, CYP2J2, DAAM1, DAD1, DCAF5, DDHD2, DDX17, DIAPH1, DICER1, DIP2C, DIRAS2, DMGDH, DMXL2, DOC2A, DPP4, DPYSL2, DRG1, DSG2, DZIP1L, EEF2K, EEIG2, EFCAB11, EGLN3, EIF5, EIPR1, EMX1, ENPEP, ENTPD5, EPB41L3, EPB41L4A, EPHX2, ERCC4, ERGIC1, ERI1, ERP44, ESPN, EVA1C, FAF2, FAM13A, FAM177A1, FAM219A, FBXO16, FBXO25, FBXO3, FBXO33, FBXO34, FBXO9, FBXW7, FDFT1, FERMT2, FGFR2, FHIP1A, FKBP3, FNIP2, FOXP2, FRMD3, GAL3ST1, GALM, GALNT14, GAREM1, GARNL3, GATB, GATM, GBA2, GCLM, GLIS3, GLYATL1, GNAQ, GNE, GPAT3, GPHN, GPX3, GRAMD2B, GRB7, GSR, GTF2A1, GTF2E2, GUCY1B1, HAAO, HAUS6, HAVCR1, HDHD3, HDHD5, HDIP1, HINT1, HIRA, HLA-F, HLF, HMOX1, HNRNPC, HPN, HRH2, HSDL2, IFIH1, IKZF2, IL17RA, IL7, INIP, INTS10, INTS9, IRF2, IRX3, ITGA6, JPT2, KANK1, KCNJ15, KCNJ16, KCNK3, KCNK5, KCTD9, KDM4C, KHDRBS3, KIAA0825, KIF12, KIFC3, KLF15, KLHL28, KLHL32, KREMEN1, L2HGDH, L3HYPDH, LONRF1, LRBA, LRP2, MAML1, MAP4K5, MAPK1IP1L, MAPK9, MAST4, MCF2L, MEGF9, METTL3, MFAP3L, MLLT3, MLYCD, MME, MNS1, MTIF3, MTUS1, MYH10, MYO5B, MYOCOS, MYOM3, N4BP2L1, N4BP2L2, NAA30, NDFIP2, NEDD4L, NET1, NF2, NFIB, NGDN, NIT2, NMRK1, NPR3, NRP1, NUMB, NUP93, NXNL2, PABPN1, PACSIN2, PALS1, PATJ, PAX8, PCGF5, PCK1, PCSK5, PDGFC, PDK4, PDZK1, PDZK1IP1, PECR, PEX26, PHYHIPL, PISD, PKP4, PLA2G12A, PLEKHA2, PLEKHG3, PLIN2, PLS1, PNISR, POLR1D, PPARA, PPARGC1B, PPIL2, PPP1R13B, PPP1R3E, PPP2R2A, PPP2R5C, PPP6C, PRELID2, PROS1, PRR14L, PRUNE2, PSMA3, PTAR1, PTGER3, PUM3, QDPR, RAB14, RAB20, RAB2B, RAPGEF2, RASEF, RASSF6, RBM23, RBP5, RBX1, RCOR1, RERE, RETREG1, RHOBTB1, RIDA, RIGI, RIT1, RMND5B, RNASEL, RNF13, RNF144B, RNF145, RNF152, RNF170, RNF38, RORC, RPGRIP1L, RPS29, RPS6KA5, RTKN, SAMD4A, SARAF, SCAI, SEMA6A, SERPINF2, SETD3, SFXN1, SGSM1, SH3BGRL2, SH3RF1, SH3YL1, SIL1, SLC16A9, SLC1A1, SLC25A12, SLC28A1, SLC40A1, SLC4A4, SLC6A3, SLCO4C1, SLU7, SLX4IP, SMARCB1, SMYD4, SNAPC3, SNX24, SOS1, SPCS3, SPIN1, SPINT2, SPNS2, SPTLC1, SSPN, SSX2IP, STRBP, STX7, STYX, SULT1C2, SUN2, SUPT16H, SYDE2, TBC1D23, TBL1XR1, TC2N, TDRD7, TEF, TGFBR3, THNSL2, TINAG, TMCO4, TMEM135, TMEM140, TMEM192, TMEM245, TMEM38B, TNIP1, TOMM70, TPP2, TRAF2, TRIM9, TRIOBP, TRMT9B, TTC38, TTC39B, TUT7, TXN, TXNDC16, UBE2E3, UFSP2, UNC13B, USP33, VAC14, VIPAS39, VPS35L, VXN, WDR89, WWC1, XPA, YPEL2, YY1, ZBED4, ZBTB5, ZFYVE1, ZFYVE28, ZNF493, ZNF697, ZNF839, ZNRF3
Column: 41467_2023_37211_MOESM6_ESM.xlsx-10_Epi_up_DEG_DAP_DAM-Gene
Caption: intrapatient tumor-cell clusters. Furthermore, high EMT scores were associated with advanced tumor stages (Fig. **4**)  Supplementary Data 4

Genes (241): ALX3, ARGFX, ARNT2, ASCL1, BARHL2, BARX1, BARX2, BCL6, BCL6B, BHLHE40, BHLHE41, BSX, CLOCK, CUX1, CUX2, DBP, DLX5, DLX6, DPRX, DRGX, DUXA, EBF1, EBF3, EMX1, EMX2, EN1, EN2, ESR2, ESRRA, ESRRB, ESX1, EVX1, EVX2, FERD3L, FIGLA, FOXA1, FOXA2, FOXA3, FOXB1, FOXC1, FOXC2, FOXD1, FOXD2, FOXE1, FOXF2, FOXG1, FOXI1, FOXK1, FOXK2, FOXL1, FOXN3, FOXO3, FOXO4, FOXO6, FOXP1, FOXP2, FOXP3, GATA1, GBX1, GBX2, GCM1, GRHL2, GSC, GSC2, GSX1, GSX2, HES1, HES2, HES5, HES6, HES7, HESX1, HEY1, HEY2, HIF1A, HMBOX1, HNF1A, HNF1B, HNF4A, HNF4G, HOXA1, HOXA2, HOXA6, HOXB2, HOXB3, HOXB4, HOXB5, HOXB6, HOXB7, HOXC4, HOXC8, HOXD4, HSF1, HSF2, HSF4, ISX, LBX1, LBX2, LEF1, LHX1, LHX2, LHX5, LHX6, LHX9, LMX1A, LMX1B, MAX, MEIS3, MEOX1, MEOX2, MITF, MIXL1, MNT, MNX1, MSANTD3, MSGN1, MSX1, MSX2, MTF1, MYB, MYC, MYCN, MYOD1, NFIA, NFIB, NFIC, NFIX, NFKB2, NHLH2, NKX2-8, NKX6-1, NKX6-2, NKX6-3, NOTO, NR1I2, NR1I3, NR2C2, NR2F2, NR4A1, NR4A2, NR5A1, NR6A1, ONECUT1, ONECUT2, ONECUT3, OTX2, PAX1, PAX3, PAX4, PAX6, PAX7, PAX9, PDX1, PHOX2A, PHOX2B, PITX1, PITX2, PITX3, PKNOX2, POU1F1, POU3F1, POU3F2, POU3F3, POU3F4, POU4F1, POU4F2, POU4F3, POU5F1B, POU6F1, POU6F2, PPARD, PRDM1, PROP1, PRRX1, PRRX2, RAX, RAX2, RBPJ, REST, RHOXF1, RORA, RORB, RORC, RXRB, RXRG, SCRT1, SCRT2, SHOX, SIX1, SIX2, SNAI1, SNAI2, SNAI3, SOHLH2, SRY, STAT1, STAT3, TBR1, TBX1, TBX3, TBX4, TBX5, TBX6, TCF3, TCF4, TCF7, TCF7L1, TCF7L2, TEF, TFAP2A, TFE3, TFEB, TFEC, TGIF1, TGIF2, TGIF2LX, TGIF2LY, THAP1, THRB, TLX2, UNCX, USF1, USF2, VAX1, VAX2, VDR, VENTX, VSX1, VSX2, ZBTB12, ZBTB26, ZBTB6, ZEB1, ZIC1, ZIC3, ZNF136, ZNF274, ZNF317, ZNF341, ZNF528, ZNF652
Column: 41467_2023_37211_MOESM6_ESM.xlsx-10_Epi_up_DEG_DAP_DAM-motif_name
Caption: intrapatient tumor-cell clusters. Furthermore, high EMT scores were associated with advanced tumor stages (Fig. **4**)  Supplementary Data 4

Genes (21): ABCC3, ABLIM3, CA9, COL23A1, CP, EGFR, ENPP3, EPHA6, FTO, KCTD3, NDRG1, PCSK6, PHKA2, PLEKHA1, PLIN2, SEMA6A, SHISA9, SLC6A3, SNAP25, TGFA, UBE2D2
Column: 41467_2023_37211_MOESM9_ESM.xlsx-F1c-y_plot; 41467_2023_37211_MOESM9_ESM.xlsx-F1c-Gene

Genes (17): ALDOB, ENO1, ENO2, FBP1, GPI, HK1, HK2, LDHA, MXI1, PC, PDK1, PFKP, PGK1, PKM, PYGL, RBPJ, TPI1
Column: 41467_2023_37211_MOESM9_ESM.xlsx-F3b-label_plot

Genes (6): C2, C3, C4A, C5, C6, C7
Column: 41467_2023_37211_MOESM9_ESM.xlsx-F4c_SQSTM1_C3N-01200-T1_tsv-Text_TumorCluster; 41467_2023_37211_MOESM9_ESM.xlsx-F4c_VHL_C3N-01200-T1_tsv-Text_TumorCluster

Genes (5): B2M, C1R, C1S, C3, ENTPD1
Column: 41467_2023_37211_MOESM9_ESM.xlsx-F4h-label_plot

Genes (5): C1QA, C1QB, C1QC, LILRB1, PDCD1LG2
Column: 41467_2023_37211_MOESM9_ESM.xlsx-F4i-label_plot

Genes (17): ABI3BP, CIT, FN1, FRMD3, HNF4G, ITGA5, JUN, LRP2, NFIA, NFIB, PTGER3, SERPINE1, SLC28A1, SLC6A3, TGFBI, VIM, WNT5B
Column: 41467_2023_37211_MOESM9_ESM.xlsx-F5b-text_gene

Genes (1008): AAAS, AAGAB, ABCB8, ABCB9, ABHD12, ABHD2, ABI3BP, ABL1, ABR, ACACB, ACADVL, ACIN1, ACO1, ACSL1, ACSS2, ACTB, ACTN1, ACTR10, ACVR1B, ACVR2A, ACYP1, ADAM22, ADAMTS10, ADCY5, ADCY9, ADNP, AGBL3, AHCTF1, AHCYL2, AKAP17A, ALDH1L1, ALDH3A2, ALDH6A1, ALDH7A1, AMN1, ANGPTL4, ANKMY2, ANKRD37, ANKS6, ANXA6, AP1S3, AP3M2, APBB3, APLP2, APOLD1, APPL2, APTX, ARAP3, ARFGEF2, ARHGAP24, ARHGAP26, ARHGAP27, ARHGAP32, ARHGEF12, ARHGEF16, ARHGEF2, ARHGEF28, ARHGEF37, ARPC3, ARRDC1, ASAH1, ASCC2, ASNS, ASPSCR1, ASXL1, ATF3, ATG10, ATG2B, ATN1, ATP1B1, ATP2A2, ATP2B1, ATP5MC2, ATP6V1B2, AUTS2, AXL, B3GALNT2, BAIAP2L1, BAZ1B, BAZ2A, BBS9, BCAR3, BCL2, BCL2L1, BCL6, BCL9, BHLHE41, BICD1, BIN1, BLTP3B, BMP1, BTBD1, BTBD3, C10orf67, C12orf76, C1GALT1, C1S, C2CD5, C9orf72, C9orf85, CA5B, CALCR, CALD1, CALU, CAMKK2, CAMSAP1, CAND1, CAPRIN2, CARMIL1, CARNMT1, CASP6, CAST, CAV1, CBFA2T2, CBR4, CBX5, CC2D2A, CCDC171, CCDC92, CCL28, CCM2, CCND3, CCNG1, CCNG2, CCNH, CCNT1, CCT3, CD151, CD63, CD74, CD81, CDADC1, CDC14B, CDC42, CDH16, CDHR2, CDK5RAP2, CDKL1, CDKL2, CDON, CDS1, CEBPB, CENPC, CEP152, CEP250, CEP290, CERS5, CES2, CFAP97, CFLAR, CGGBP1, CHCHD3, CHD6, CHD8, CHLSN, CIT, CKB, CLCN3, CLDN4, CLDND1, CLSTN1, CLTA, CNDP2, CNKSR3, CNOT12, CNTLN, COL23A1, COL4A4, COPZ1, COQ8B, CORO1C, COX20, COXFA4L2, CPNE8, CREB5, CRK, CRY1, CRY2, CRYAB, CS, CSAD, CSNK2A1, CSRP2, CST3, CTDSP2, CTNNBL1, CUL1, CXCL14, CXCL2, CXXC5, CXorf38, CYP2J2, DAAM1, DAD1, DCAF5, DCBLD2, DCP1B, DCTN2, DDHD2, DDX11, DDX17, DDX27, DDX3X, DDX51, DDX54, DEAF1, DHFR, DHRS3, DHX29, DHX35, DIAPH1, DICER1, DIDO1, DIP2C, DIRAS2, DLD, DLG5, DLGAP4, DMGDH, DMXL2, DNAAF5, DNAJC21, DNAJC5, DNM1L, DOC2A, DOCK4, DPP4, DPYSL2, DRAM1, DRC8, DRG1, DSG2, DST, DSTN, DUSP6, DYNC1H1, DZANK1, DZIP1L, EEA1, EEF2K, EEIG2, EFCAB11, EGFR, EGLN3, EGR1, EIF1AX, EIF2B1, EIF2S2, EIF2S3, EIF3D, EIF4B, EIF4H, EIF5, EIPR1, ELMO3, EMX1, ENAH, ENGASE, ENKUR, ENO1, ENO2, ENPEP, ENTPD4, ENTPD5, ENTPD6, EP400, EPB41L3, EPB41L4A, EPHX2, EPS8, EPS8L2, ERCC4, ERGIC1, ERGIC3, ERI1, ERP44, ESPN, ESYT2, ETV1, EVA1C, FAF2, FAH, FAM13A, FAM177A1, FAM219A, FAM3C, FAR1, FASTK, FASTKD4, FBXL13, FBXO16, FBXO25, FBXO3, FBXO33, FBXO34, FBXO9, FBXW7, FDFT1, FERMT2, FGD6, FGFR2, FGFR4, FHIP1A, FIGNL2, FKBP3, FLOT1, FNDC3B, FNIP2, FOXP2, FRMD3, FRMD5, FTH1, FXYD2, GABARAPL1, GABBR1, GAL3ST1, GALM, GALNT14, GAPDH, GAREM1, GARNL3, GATB, GATM, GBA2, GCLM, GDF15, GEMIN8, GFPT2, GLCCI1, GLIS3, GLYATL1, GNAI1, GNAQ, GNB2, GNE, GNPTAB, GON4L, GPAT3, GPBP1, GPCPD1, GPHN, GPRC5A, GPX3, GRAMD2B, GRB7, GSDMD, GSE1, GSR, GSS, GTF2A1, GTF2E2, GTPBP6, GUCY1B1, GXYLT1, HAAO, HAUS6, HAVCR1, HBP1, HCFC2, HDAC7, HDGF, HDHD3, HDHD5, HDIP1, HIF1AN, HINT1, HIP1, HIRA, HIVEP1, HLA-F, HLF, HM13, HMOX1, HNRNPA2B1, HNRNPC, HNRNPL, HPN, HRH2, HSDL2, HSP90AA1, HSP90B1, ICE1, IER3, IFIH1, IFRD1, IFT52, IFT54, IFT81, IKBIP, IKZF2, IL17RA, IL32, IL6ST, IL7, ILKAP, IMPDH1, ING4, INIP, INPP5K, INTS1, INTS10, INTS13, INTS9, IPO11, IQSEC2, IQUB, IRF2, IRX3, ITGA2, ITGA6, ITGB8, ITPR2, JADE2, JAG1, JAK3, JPT2, JUN, KANK1, KANSL2, KBTBD2, KCNJ15, KCNJ16, KCNK1, KCNK3, KCNK5, KCTD9, KDM4C, KDM6A, KHDRBS3, KIAA0825, KIF12, KIF21A, KIF2A, KIFC3, KIZ, KLF13, KLF15, KLHDC10, KLHL28, KLHL32, KMT2D, KMT2E, KRABD3, KRAS, KREMEN1, KRIT1, KRR1, KRT8, L2HGDH, L3HYPDH, LAMTOR4, LANCL2, LDHA, LHFPL2, LMBR1, LMNA, LNPEP, LONRF1, LOX, LPIN3, LRBA, LRP1, LRP2, LRRC23, LRRC75B, LTA4H, LTAP1, LTBP3, LTBP4, LTBR, LUC7L2, MACF1, MAFK, MALSU1, MAML1, MAP3K12, MAP4K5, MAPK1IP1L, MAPK9, MAST4, MBD6, MCC, MCCC2, MCF2L, MCM7, MDM2, MED13L, MED14, MEF2D, MEGF9, METTL17, METTL2B, METTL3, MFAP3L, MICALL2, MIDN, MLEC, MLLT3, MLXIP, MLYCD, MMAB, MME, MMP24OS, MNS1, MPHOSPH9, MRPS27, MSL2, MT2A, MTCL2, MTG2, MTHFR, MTIF3, MTMR12, MTPN, MTUS1, MVP, MXRA7, MYC, MYH10, MYL6, MYO1C, MYO5B, MYOCOS, MYOM3, N4BP2L1, N4BP2L2, NAA30, NAB2, NACA, NADK2, NAMPT, NAP1L1, NAPB, NCOA5, NCOR2, NDFIP2, NDUFA5, NEDD4L, NELFCD, NEMP1, NET1, NF2, NFIB, NFIC, NFIL3, NFKBIA, NGDN, NIPSNAP2, NIT2, NMRK1, NNMT, NOP56, NPR3, NQO2, NR4A1, NRF1, NRP1, NSFL1C, NT5C3A, NT5DC3, NUB1, NUMB, NUP155, NUP93, NXNL2, OGDH, OSBPL2, OSBPL3, OSER1, OTULIN, OXR1, PABPN1, PACS2, PACSIN2, PAIP1, PALS1, PAN2, PANK2, PARD6B, PARP11, PATJ, PAX8, PBX4, PCBP2, PCGF5, PCK1, PCSK5, PDE10A, PDGFC, PDIA4, PDK4, PDZK1, PDZK1IP1, PECR, PER2, PES1, PEX1, PEX26, PFKP, PHF20, PHLDA1, PHLDA3, PHLDB1, PHTF2, PHYHIPL, PICK1, PIGU, PIK3R1, PISD, PITPNA, PKP4, PLA2G12A, PLA2G6, PLCB1, PLCG1, PLEC, PLEKHA2, PLEKHA5, PLEKHG3, PLEKHG4, PLIN2, PLIN3, PLK2, PLOD2, PLPP1, PLS1, PMEPA1, PMS2, PNISR, PNPLA2, PNPLA8, POC5, POLD2, POLR1D, POLR3B, PON2, POR, POT1, PPARA, PPARGC1B, PPIL2, PPP1R12A, PPP1R13B, PPP1R14C, PPP1R3E, PPP2R2A, PPP2R3B, PPP2R5C, PPP6C, PPTC7, PRDM10, PRDM4, PRELID2, PRKAG1, PRKCE, PRKRIP1, PROS1, PRPF39, PRPF6, PRR14, PRR14L, PRUNE2, PSD3, PSMA3, PSMG3, PSPH, PTAR1, PTGER3, PTGES3, PTHLH, PTPN1, PTPN12, PTPRU, PUM3, PURB, PUS1, PUS7, PYGB, QDPR, RAB14, RAB20, RAB2B, RAB5B, RAB9A, RABEP2, RAC1, RACK1, RAD52, RALA, RAN, RAP1B, RAPGEF2, RAPGEF3, RARRES2, RASA1, RASEF, RASSF4, RASSF6, RASSF7, RBM19, RBM23, RBM39, RBP5, RBX1, RCL1, RCOR1, RDH13, RELA, RERE, RETREG1, RFX2, RHEB, RHOBTB1, RHOC, RIC8B, RICTOR, RIDA, RIGI, RIMKLB, RIPK4, RIT1, RMND5B, RNASEL, RNF13, RNF144B, RNF145, RNF152, RNF170, RNF24, RNF38, ROBO3, RORC, RPGRIP1L, RPL35, RPLP0, RPS29, RPS6, RPS6KA5, RRBP1, RRM2B, RSRC2, RTF2, RTKN, RUSC1, S100A10, S100A6, SAMD4A, SAMTOR, SARAF, SCAF11, SCAI, SCARB1, SCN9A, SCNN1A, SEMA4B, SEMA6A, SERINC3, SERPINE1, SERPINF2, SETD3, SFXN1, SGSM1, SH3BGRL2, SH3RF1, SH3TC1, SH3YL1, SIL1, SINHCAF, SIRAL2, SKAP2, SLC11A2, SLC15A4, SLC16A9, SLC1A1, SLC25A12, SLC25A13, SLC25A29, SLC25A3, SLC25A37, SLC28A1, SLC2A1, SLC2A3, SLC2A4RG, SLC30A5, SLC38A1, SLC38A2, SLC39A14, SLC40A1, SLC41A2, SLC43A2, SLC4A4, SLC6A3, SLC8B1, SLC9A8, SLCO4A1, SLCO4C1, SLU7, SLX4IP, SMARCB1, SMARCC2, SMC1A, SMYD4, SNAP25, SNAPC3, SND1, SNX24, SNX5, SNX8, SOCS3, SOS1, SP1, SP4, SPAG4, SPATS2, SPCS3, SPIN1, SPINT2, SPNS2, SPOP, SPTLC1, SQSTM1, SRGAP1, SRRT, SRSF6, SRSF9, SSBP2, SSH3, SSPN, SSX2IP, STARD3NL, STAT2, STAT6, STAU1, STK10, STK17A, STK35, STK40, STRBP, STX2, STX6, STX7, STXBP1, STYX, STYXL1, SULT1C2, SUN1, SUN2, SUPT16H, SYAP1, SYDE2, SYNPO, SYPL1, SYVN1, TAGLN2, TAOK3, TARBP2, TBC1D23, TBK1, TBL1X, TBL1XR1, TC2N, TCF25, TCTN1, TDRD7, TEF, TENT4A, TGFB1, TGFBI, TGFBR3, TGM2, THNSL2, TIMP1, TINAG, TIPRL, TLN1, TM7SF3, TMBIM6, TMCO4, TMED4, TMEM116, TMEM120A, TMEM135, TMEM140, TMEM192, TMEM245, TMEM263, TMEM267, TMEM38B, TMX4, TNFRSF10B, TNFRSF14, TNIP1, TNRC18, TNS3, TOMM20, TOMM70, TOP1, TPCN1, TPI1, TPK1, TPM1, TPP2, TPST1, TRAF2, TRAF4, TRAFD1, TRAPPC9, TRIB1, TRIB3, TRIM23, TRIM24, TRIM28, TRIM56, TRIM9, TRIOBP, TRIP6, TRMT9B, TRPC4AP, TSC22D1, TTC38, TTC39B, TTYH3, TUBA1A, TUBA1C, TUBGCP2, TULP3, TUT7, TXLNG, TXN, TXNDC16, TYW1B, UAP1, UBA1, UBC, UBE2E3, UBE2H, UBE2Q1, UBE3C, UBN2, UBXN6, UCKL1, UFSP2, ULK1, UNC13B, UNC5CL, UPP1, UQCC1, USP32, USP33, USP42, USP9X, VAC14, VAPB, VEGFA, VIM, VIPAS39, VPS29, VPS35L, VXN, WASHC3, WDR1, WDR41, WDR72, WDR89, WDR90, WDR91, WIPI2, WNK1, WSB2, WWC1, XPA, XPOT, YBX3, YPEL2, YWHAB, YWHAG, YY1, ZBED4, ZBTB35, ZBTB38, ZBTB5, ZC3HAV1L, ZCCHC8, ZFAND5, ZFC3H1, ZFR, ZFYVE1, ZFYVE16, ZFYVE28, ZHX3, ZMYND8, ZNF133, ZNF26, ZNF282, ZNF3, ZNF331, ZNF337, ZNF493, ZNF697, ZNF789, ZNF800, ZNF839, ZNF862, ZNF891, ZNFX1, ZNRF2, ZNRF3, ZYX
Column: 41467_2023_37211_MOESM9_ESM.xlsx-F5d-Gene

Genes (32): BARX2, CEBPB, EGR1, EMX2, FOXO3, FOXP2, HMBOX1, HNF4A, HNF4G, JUN, KLF10, KLF6, MAFK, MITF, NFIA, NFIB, NR1H4, NR6A1, POU4F1, RBPJ, RELA, RORA, RUNX2, SREBF1, STAT1, TBX15, TCF7L2, TFEC, THRB, TWIST1, ZBTB7C, ZNF384
Column: 41467_2023_37211_MOESM9_ESM.xlsx-F5e-text_TF

Genes (176): ABCB4, ACOT4, ADGRB3, ADSS1, AGBL4, AGTR1, AK7, AKR1E2, ALDH1L1, ALDOC, ANK1, ANKRD31, APOLD1, AQP2, AQP4, ART3, ART5, ASB17, ASB4, ASPG, ASXL3, BAIAP3, BAMBI, BEND5, BEX5, BMP4, BRINP3, BTNL2, C10orf67, C14orf180, C16orf86, C17orf107, CABP1, CACNA1F, CADM4, CALCB, CAPN11, CAVIN2, CCDC158, CCSER1, CDKN1C, CES3, CFAP95, CHST9, CLDN2, CLMP, COLEC11, COX4I2, CREG2, CRIPTO, CRP, CTAG2, CTF1, CTXN3, CYP2B6, CYP39A1, DACT2, DHDH, DNALI1, DPEP1, EDN1, EML5, EMX2, ERICH5, ESRRG, FAM47A, FDCSP, FGF11, FOLR3, FOXB2, GABRB1, GAL3ST3, GATA4, GCAT, GFAP, GJC2, GRHL3, GRIN2C, GSG1L2, GSTP1, GYPB, HOGA1, HOXD1, HSF4, HYAL4, IL33R, IL36R, IQCM, IRX4, KANK3, KCNH8, KIF26A, KLK5, KRT34, KRT86, LURAP1, LY6K, MAJIN, MAP1LC3B2, MASP1, MEI4, METTL27, MGAM2, MROH9, MSLN, NECAB1, NLRP11, NLRP14, NPTX1, NR2F1, NUGGC, OPRK1, OR2G6, OR2T10, OR2T2, OR2T35, OR52E5, OR52L1, OR56B4, PABPC4L, PAH, PCDHB2, PDZD2, PF4V1, PHYHD1, PIK3C2G, PLAAT1, PNCK, POU2AF3, POU4F1, PRKG2, PRR35, PRSS3, QRFPR, RAB33A, RADX, RAG1, RHOB, RIPOR3, RNF43, S100P, SCN4A, SERPINA12, SERPINB7, SGSM1, SH2D1B, SKIDA1, SLC16A11, SLC25A52, SMIM10, SNX31, SULT1C4, TDRD1, TDRD9, TERT, TEX15, TMEM25, TMEM252, TRHDE, TRIM55, TRIM7, TSBP1, TUBB2B, UMOD, UNC5D, UPK1A, USP6, UTS2, VWC2L, ZBTB42, ZFP37, ZMYND12, ZNF471, ZNF541, ZNF804B, ZNF835
Column: 41467_2023_37211_MOESM9_ESM.xlsx-F6b_bulkRNA_Down-genesymbol_deg

Genes (278): ABCB5, ACSL6, ACSM1, ACTL8, ADAMTS14, ADAMTS8, ADD2, ADGRB1, ADIPOQ, AICDA, AKR1D1, AMZ1, ANGPTL3, ANKRD40CL, ANXA8, ANXA8L1, APBA2, APCDD1L, APOD, ARHGAP44, ARL4C, ARTN, ASPNAT, ATP8A2, B3GNT7, B4GALNT3, B4GALNT4, BCAS1, BEAN1, BIK, BMP7, C16orf89, C6orf118, CACNA1E, CACNA2D3, CACNB3, CALB2, CBLN2, CCDC136, CCDC146, CCDC150, CCDC169, CCL11, CD177, CD8B2, CDH7, CDHR4, CDK15, CES1, CFTR, CHAT, CHI3L2, CHRNA5, CILP, CLDN11, CNKSR2, CNTN5, COCH, COL16A1, COLEC10, COLEC12, COLGALT2, CPEB1, CRABP1, CRABP2, CRB2, CRNN, CRYBB3, CTAGE4, CTNND2, CTTNBP2, CYP19A1, CYP26A1, CYSLTR2, CYTL1, DAB1, DAPL1, DIO1, DISP2, DNAH10, DNER, DOK7, DSP, ELFN2, ELMOD1, EPB41L4B, EPHB1, ERVMER34-1, F10, F5, FAIM2, FAM167A, FAM169A, FAM180B, FAM9B, FAT2, FBLN1, FCGBP, FFAR1, FGF18, FLG, FLNC, FNDC1, FNDC10, FOXL2NB, GAS1, GFRA2, GJB3, GJB4, GJB5, GPM6A, GPR153, GPR173, GPR87, GPR88, GPRC5A, GREB1, GRM7, GYG2, H1-6, HCN4, HHIPL2, HRK, IBSP, IGF2, IGFN1, IL17RB, INSRR, ISLR, ISM1, ITIH4, JPH1, KCNA2, KCNH2, KCNH3, KCNIP3, KCNQ4, KCNS1, KHDRBS2, KIF1A, KLB, KLK11, KLRG2, KY, LAMP5, LCTL, LHCGR, LRFN5, LRP4, LRP8, LRRC19, LRRC3, LRRN2, LRRN4, LRTM1, MAP1LC3C, MAP2, MAP6D1, MDGA1, MDGA2, MDK, MEIS3, MELTF, MEST, MFSD2A, MMP17, MNX1, MOCOS, MRC2, MUC16, MUC19, MXRA5, MYH13, MYO1A, MYO3B, MYPN, NALF2, NCCRP1, NCS1, NEK10, NEU4, NIPAL4, NOX5, NR0B1, NSG1, NTRK1, OLIG2, OXTR, P3H3, PAEP, PCBP3, PCSK9, PDIA2, PDPN, PHACTR3, PI15, PLA2G2A, PLCXD2, PLEKHA5, PLEKHG4B, PLPP4, POPDC3, POTEF, PRTG, PTGER2, PYGO1, RAB3B, RAB6B, RAD54L, RARRES1, REEP2, RELN, RGS20, RPTN, RTN4R, SAGE1, SBSN, SCARA5, SDK2, SEPTIN3, SERTM1, SFRP4, SFRP5, SGCG, SH3GL2, SHISAL1, SLC12A8, SLC13A1, SLC16A6, SLC22A3, SLC24A3, SLC38A3, SLC4A3, SLC7A2, SLITRK6, SNAP91, SNORC, SPATA22, SPEG, STEAP3, SULT1C3, SVEP1, TBX15, TBX18, TCN1, TENM2, THRSP, TIPE3, TLL2, TM4SF19, TMEM132A, TMEM151A, TMEM158, TMEM63C, TNIP3, TNR, TRIB3, TRIM63, TRNP1, TRPC7, TRPM8, TRPV3, TSKU, UGT1A6, UGT1A7, UGT2B11, UPK3B, VANGL2, VIPR2, VSTM2A, VSTM2L, VWC2, WIPF3, WNT11, WNT2, WNT9A, ZFHX4, ZNF114
Column: 41467_2023_37211_MOESM9_ESM.xlsx-F6b_bulkRNA_Up-genesymbol_deg

Paper: PMC10042888 (part 3 of 4)
